Paper: PMC9331303
Source: Rummagene, which extracts columns of genes from supplementary tables. Genes are given as human symbols even where the study used another organism, and not in the table's order.

Column: fphar-13-904420.nxml--Associated_gene
Caption: IBD pathogenic genes. The information on potential pathogenic SEs of IBD is shown in **Table 2**  Information of potential pathogenic super-enhancers in IBDACSF2EFNA1PCK1PAQR5KCNK5
Genes (5): ACSF2, EFNA1, KCNK5, PAQR5, PCK1
